Gene lists read by software from the paper's tables and supplementary files (Rummagene). Names were converted to human gene symbols, whatever the organism studied; row order is not kept.

Genes (8): BCL2 GAPDH HDAC1 HDAC2 HDAC3 HDAC4 HDAC5 HDAC7
Column: molecules-29-01789.nxml-Table_1-Antibody_Name

Paper: PMC11051841
